Paper: PMC7010796
Source: Rummagene, which extracts columns of genes from supplementary tables. Genes are given as human symbols even where the study used another organism, and not in the table's order.

Column: 41467_2019_14161_MOESM6_ESM.xlsx-Sheet1-Supplementary_Data_4_Association_of_proteins_and_protein-PC1-PC3_with_brain_variables_in_LBC1936_Corrected_for_age_and_sex
Caption: LBC1936. Protein–PC3, neurocan (NCAN) and contactin 5 (CNTN5) were associated with gFA (β between 0.1**4**)  Supplementary Data 4
Genes (73): ACVRL1 ASAH2 BCAN CADM3 CD200 CD200R1 CD300C CD300LF CD38 CDH3 CDH6 CLEC10A CLEC1B CNTN5 CPA2 CPM CRTAM CSF2RA CTSC CTSS DDR1 DRAXIN EDA2R EFNA4 EPHB6 EZR FLRT2 FRZB GDNF GFRA3 GZMA JAM2 KYNU LAIR2 LAT LAYN LXN MANF MATN3 MDGA1 MSR1 NAAA NBL1 NCAN NGF NMNAT1 NRP2 NTRK2 NTRK3 PDGFRA PLXNB1 PLXNB3 PRTG PVR RGMA RGMB ROBO2 RSPO1 SCARA5 SCARB2 SCARF2 SIGLEC1 SMOC2 SMPD1 SPOCK1 TMPRSS5 TNFRSF12A TNFRSF21 TNR TUBGCP5 UNC5C VWC2 WFIKKN1

Column: 41467_2019_Article_14161.nxml--Protein
Caption: of these proteins and general fluid cognitive ability (FDR-corrected, percentage attenuation between 16.2% and 3**5**)  Mediation of association between protein–PC1 and proteins and general cognitive fluid ability by MRI brain variables in LBC1936: grey matter volume, normal-appearing white matter volume, white matter hyperintensity volume, perivascular spaces, general fractional anisotropy and general mean diffusivityEDA2RPVREFNA4DDR1RSPO1SKR3TNFRSF12AVWC2Siglec-9SCARB2LAYNUNC5CCLM-6CPMMSR1Protein–PC1N2DL-2GFR-alpha-1SIGLEC1CDH6THY1SCARA5PLXNB1
Genes (19): ACVRL1 CD300C CDH6 CPM DDR1 EDA2R EFNA4 LAYN MSR1 PLXNB1 PVR RSPO1 SCARA5 SCARB2 SIGLEC1 THY1 TNFRSF12A UNC5C VWC2
